Paper: PMC6813278
Source: Rummagene, which extracts columns of genes from supplementary tables. Genes are given as human symbols even where the study used another organism, and not in the table's order.

Column: Table_5.XLSX-NB_KIT-data_set
Caption: differentially expressed genes (DEGs) in patient groups with high KIT or NTRK1 expression (Figures **5**)  List of differentially expressed genes in NB groups with KIT high/low and NTRK1 high/low expression  Click here for additional data file
Genes (147): TMOD2, NMU, TMEM255A, ZNRD2, SEC31B, LTA4H, LRRN3, RND3, PHGDH, ELAVL4, MTX3, CCBE1, NEURL1, NOS1, ZNF667, PFKM, EPHB3, TRIM55, HECW1, DOCK4, CROT, CACNA2D3, KIF9, HIF1A, TRIM71, DDX10, STMN4, ATP10D, JPH1, AGPS, ITGA8, PTPN5, IL7, ABCA12, ZFPM2, RAPGEF6, SLCO3A1, PTH1R, ATP6V1G2, NRCAM, CDIN1, CDK2AP1, DLL3, NFIB, HAPLN4, DUSP4, RUNDC3B, CASZ1, SIX2, TMEM100, GABRA5, SCN9A, NR2C2AP, ZDHHC18, METTL1, KXD1, ATP8A1, DPY19L3, ARGLU1, EBF1, CITED1, TMEM178B, PLCL1, POGLUT3, MAOA, ADAMTS17, LCOR, DSEL, CLNS1A, HECTD2, HID1, NT5DC3, GAL, CNTNAP2, BRICD5, PAG1, FAM43B, FBXW9, NOX4, GAR1, POLR1G, NTRK1, PUS7, HIGD2A, GRIP2, XKR4, SLC25A3, DDX5, ZNF581, RHOU, CRABP1, NCR3LG1, KRT19, SENP7, CYTH1, WDR12, ARHGEF10L, ZNF804A, RET, OXCT2, BEND5, CDH22, SLC32A1, PRKCB, ALCAM, KCND2, SLC18A2, PRMT3, SLC25A38, BEGAIN, RBFOX1, PDE8B, CNTN1, BEND4, INTU, OSBPL3, KIF5C, SLC30A3, ARK2C, HS3ST2, GNAI1, GPR85, JAM3, VAX2, ADRB2, SUSD5, KHDC1L, PNKP, TMEM158, TMEM231, RAB6B, DIPK1A, ANKFN1, SGPL1, LRRN1, TAFA5, PENK, CHODL, DTNA, CA12, APBA2, CD44, CORO2A, NEU3, DLC1, ZNF26, GLDC

Column: Table_5.XLSX-NB_NTRK1-data_set
Genes (478): ARHGAP26, ZNF584, MAPK13, MTSS1, GLS, CCBE1, FEN1, DAB1, DNAJC6, KIAA0930, FMN2, AFG2B, CPSF3, TMEM101, BRIP1, ZNF492, ZNF93, CHST1, ICA1L, PPEF1, CREG2, NR2C2AP, PCLAF, CTNNBIP1, TLN2, NCAM1, FAIM2, ANKFN1, ZFYVE27, DENND5B, SERINC1, GPD2, IGSF9, ATXN1, RAB3C, MCRIP2, AGPAT4, UNKL, CAMK2G, PSAT1, ZNF251, KIF5C, SOX6, TMA16, SRGAP3, PAFAH1B1, TMEM41A, BAZ2B, IL17RB, TMEM169, VAMP2, DUSP4, NPFF, ASTN2, SIVA1, GLDN, THRA, YWHAH, RABEP1, NDRG4, CCDC34, VCF2, ZNF365, DIXDC1, MTFP1, CSRNP2, AHCY, RBFOX1, FYN, NSG2, MAPT, DLC1, NTS, LZTS3, CYTH1, ABCA12, KCNQ3, TWF2, SLC8A1, SSR3, OTUD7A, TTC19, CNTNAP2, PTPRA, DNAAF9, MXD1, ECEL1, C2CD4B, SH3GLB1, STEAP1, SHC3, CEP152, VMA22, PXK, NECTIN1, STMN4, MAP3K12, BRAF, ANKS1A, ABLIM3, FBXL17, SAP30L, HECA, ADRB2, VSIG4, C8orf48, PLCD4, CNOT8, ERC1, SPICE1, KCNC4, APOLD1, KIF3C, NAGK, KLC1, ZNF443, LDHA, MDGA1, PRDX4, ARHGEF10L, PITPNA, TIMM9, PI4KA, KIFAP3, POLR2H, SLC2A11, DOCK4, MAP1LC3A, HMX1, B3GNT5, MRPL52, ING2, GRK3, SHQ1, ODC1, SLC4A8, AKT3, CCSER2, PCOLCE2, GLA, TOM1L2, PPP2R5B, HID1, ENO2, CADM3, ENTPD4, SNAP91, FAM184A, SNX27, UBE2H, ATP6V1B2, OSBPL3, SEPTIN8, PRKCZ, ZNF616, CNIH4, KCMF1, HECW2, CAMK2B, ZNF121, HRK, F12, GDPD5, USP44, LSMEM1, CTHRC1, STK31, PRKCB, RGS7, ITGA8, BLM, LONRF2, SLC22A4, DCBLD2, RORB, SPTAN1, NXT2, RAPGEF6, RGMB, ZNF850, MRPS22, EPB41L1, MTFR1, RGS3, PXYLP1, CALCOCO1, ARL8A, UBA5, HEATR6, CADM1, ARHGEF9, HIF1A, GAB2, CACNB3, ANO6, CDH22, LYVE1, MRPL11, ATP6V1G2, CTNND2, PDE11A, ASS1, RIMS1, RAPGEF5, PNMA2, ZNF641, MT1HL1, PLXNC1, MTERF1, GNPNAT1, MRPS12, SULT4A1, KSR1, PRKACB, TMEM255A, AKAP6, NCBP3, TULP4, MRPL4, S100PBP, CPLANE1, TSPAN5, TMEM178B, SRRM3, KLF15, PBX1, RAB5B, KIDINS220, ATP6V1C1, HIVEP2, SELENOH, DPYSL3, PMP22, MCF2L, CCDC149, NDEL1, ULK2, CHD5, MT1H, WDR47, ATP8A1, CPEB3, KXD1, FAM53C, NSD2, FBXO31, PLAGL1, DCUN1D2, LRBA, BICD1, RYK, CERT1, MAPK1, MTMR9, LGR4, SERP1, GRK5, EEIG2, MGAT4B, DIPK1A, LIFR, FBXO30, FAM174B, PIGA, PJA2, PLXNA4, NECAP1, SLC25A5, ZDHHC17, CKS2, SUV39H2, RNF146, MAP1LC3B, G2E3, EBF1, ACOX2, RETREG1, ATPAF2, AMN1, ARF4, DST, INPP5K, ZFPM2, MAP7, FLNC, ARHGEF11, RBP4, CLMP, KIF3A, MIEF2, EPB41L4A, RAB3B, SESN3, PRUNE2, CPNE2, MYDGF, TIPIN, ZNF100, GTPBP10, RUSC1, INSRR, SYT11, ACTR1B, GPR85, GALNT16, VANGL2, STXBP5L, HILPDA, ZNF14, USP35, NKAP, HK2, TOMM5, PGM2L1, H2AC17, SRCIN1, RAB6B, AK5, MRPL33, KIF1B, LPCAT4, MRPL58, SLC35G1, H1-2, SAAL1, MOAP1, SYT1, CDIN1, REEP5, MYO5A, MCCC1, GCGR, MTURN, PDZRN3, FAM131B, PEAR1, SEC14L4, CSRP2, MRPL16, TMEM158, INPP1, SLCO3A1, SCN2A, NXPH1, H2BC12, CCDC88A, SCN3B, KCTD1, TBC1D9, H2BC3, MT1E, STRIP1, PHF14, B3GLCT, VWDE, ATP2B4, FGFR2, PPP3CB, ACVR1B, PSD2, DNAJB2, GJC1, CASD1, FRS3, ARRB1, ETFA, LYSET, NRCAM, SPART, EIF1AX, SLC29A4, TMEFF2, ZHX2, NANP, PLCL1, FAH, GEN1, TMEM216, AMPH, MSR1, DNAAF11, ZNF385B, ZNF621, THG1L, SYT13, SYNGR1, FAM53A, FAXC, RPL22L1, MND1, GPR153, ZBTB4, GSTO1, JUN, ING4, KBTBD6, LMBR1L, CPEB4, SGPL1, NRSN1, ZCCHC17, CRACD, TIGD2, ATAT1, PPP1R21, HERC5, CLP1, PIRT, HESX1, SSR4, MBD4, MARK1, LY6E, AKIRIN2, PDE4DIP, VSTM2A, ADCY1, AKAP11, MAP7D1, ANKFY1, TMX1, EME1, SCN3A, APBA2, TWIST1, KIFC2, CNST, FAXDC2, RHOBTB3, ZFAND3, STPG1, CYFIP2, LRRC37B, BACE1, MADD, C1QTNF2, RAB15, RABGAP1L, RET, AMIGO2, SYT2, GABARAPL1, PRDX6, ZNF107, GNAI1, PINK1, YIPF6, STX12, TRIO, CAPN5, ZNF511, ARHGAP21, ACHE, VPS26B, GABBR1, RNF150, APBA1, NUDT5, SENP7, ADGRB2, LRR1, PCDH7, NUP37, BICRAL, CACNG3, H2AC8, STXBP5, REEP1, TST, SCG2, PYGB, ALDOC, AHI1, MAP2K4, TMEM151B, NKAIN1, KBTBD8, SGSM1

Column: Table_4.XLSX-AML_KIT-data_set
Caption: KIT or NTRK1 expression (Figures 5A,B). Complete lists of identified DEGs are presented in **Supplementary Tables 4**  List of differentially expressed genes in AML groups with KIT high/low and NTRK1 high/low expression  Click here for additional data file
Genes (909): RELB, LYRM7, SRBD1, MSH6, TEX10, MUC1, ZNF704, PLA2G5, PDE3B, RCOR3, NEDD4, TARDBP, CUL4B, CDKN2D, SMARCE1, DYNLT3, ZER1, FAM50A, SSBP2, TCF12, CSTF1, MMP28, MTR, PTPRCAP, UBR3, CRLF3, ADAM33, H2AJ, APPL2, LILRB4, TUBB2A, RSBN1, RBM12, OCIAD1, ST18, GLYR1, DNASE1L1, NMRK2, TIMM21, NEMP1, GABPA, JUP, EVA1C, MACF1, CHP1, ATF6, ZNF665, ZNF680, TGM5, TUBA4A, POLR3C, AP3B1, FBP1, GRHL2, CPEB2, FANCL, STAM2, TBC1D13, NFYB, CEP68, HNRNPA3, AP5M1, BRIP1, RAD17, BCL10, TMSB10, YWHAZ, TBXA2R, AGPS, ZNF468, F2RL1, EDF1, KAT6B, IBTK, TMA7, RIMOC1, S100A4, SPATA2L, SAT1, ZNF74, NRIP3, IRAK1, USP24, ABHD5, CYSTM1, EXOC1, FASTKD2, TP53INP2, BCL2L11, CKAP5, ZNF260, PRKAR2A, RABEP1, RELT, CHTOP, ZMYND11, ATP8B1, MESD, PDCD7, TNKS, JAZF1, LRRC8B, FXR2, AGL, MAML1, POLE4, ZNF512B, IKZF2, MAPK14, VCPIP1, TRMT10C, RBM4B, ZSCAN25, RBM12B, MIGA1, BDP1, B4GALT1, PELI3, MTRFR, SORL1, PLEK, H1-2, CAAP1, CD2AP, RMI1, NHLRC3, ZNF7, TNFRSF1A, SPPL2A, N4BP2L1, HNRNPH3, LYSMD3, BET1, DNA2, VAMP4, PRKACB, ZBTB47, ZNF45, ITPKB, TRMT13, ELL2, MAX, STK32B, EHMT1, LHFPL5, HSPA6, GABRB2, C1QTNF3, ZKSCAN4, ESF1, SLC5A3, BCR, DCTD, RUNX1, ERGIC2, TXNDC9, RNF114, ROCK2, EMP3, RCN2, MYL6, MRPL15, CSPG4, TRAPPC6B, ARHGAP35, STX6, INTS13, DEPDC7, FUBP1, CHD6, DDX42, FNDC3A, VEZT, SCPEP1, ATF2, XPO7, TUBGCP3, DCUN1D4, AKAP9, FANCF, MRPS9, ZC3H13, TNRC6B, PRPF8, CCL23, MAML3, MARCKS, PEA15, GNPTAB, TBC1D2B, UBAP1, CNOT6, TMEM106B, SNX4, PTK6, SRF, CUL5, NOXA1, PCMTD2, MAP4K5, SETDB1, RNF111, NEU3, ZNF512, TBP, AEBP2, GFM1, FAM219B, JKAMP, ELP5, KDM5B, KIF11, EMC3, HELB, ZNF85, SLC30A1, NPAT, RAPGEF6, DHDH, MTNAP1, CWC22, TTI1, GUCY1B1, EPDR1, RBBP4, VPS37A, STK39, SEC23IP, NUP85, OBI1, WDR36, DUSP14, HIF1AN, PHF6, EEF2K, SH3BP5, ERC2, CLINT1, ELMO1, NOG, VPS26C, GTF3C2, ZNF320, SPIN1, HPS4, ZBTB8A, ZNF175, AASDH, ATP6V1C1, PAH, KPNA5, TTC4, HLTF, PPP2CB, WAPL, STK26, ARHGAP31, C2orf69, ZNF227, CCDC127, SERINC5, GPATCH8, PEAK1, CLCC1, EDRF1, KIF1B, SLC39A9, CNOT7, GPA33, GLTP, HNRNPF, OSBPL3, TMED4, GOLPH3L, NKAPD1, CDCA7L, ABCE1, NOL11, SLC39A10, NR5A1, ZBTB26, F8, STAC3, PRKCQ, ORC5, CLDN15, VAV3, SUCLA2, ZBTB44, FASTKD3, LSM11, MARCHF7, COA8, KLHL6, TMEM128, TYW1, GPALPP1, TRIM8, ALS2, NKIRAS1, ITGA9, PTRH2, SIGLEC7, KIAA1586, EGFL7, BST2, ZNF439, DDIT3, TFDP2, GATC, SLC7A1, PLBD2, UBN2, GOLPH3, NHLRC2, TAF4, CASD1, TACC3, SNAP23, NDUFA6, NFKBIA, NDUFB9, PUM2, POLR3F, UBB, ANKLE2, MEST, PRPF39, B2M, MRPS35, TMEM181, NFIL3, HAUS6, ZNF670, EDN1, MSH2, ALG12, GTF3C4, ZKSCAN1, ATOSA, ZNF496, FUNDC1, NICOL1, GFM2, SIKE1, SENP7, GALNT1, CHD9, TNRC18, GMCL1, IGH, MGME1, UBC, SOS1, FAM217B, SUSD2, TK2, ABHD4, NUP133, FOXK1, CSPP1, KLHL23, DTX1, CTDSP2, GBP3, SLC25A51, FBXW2, F12, UFL1, SAMTOR, LNPEP, RWDD1, TMEM212, SH3RF1, CAMK1, PARP11, MAK16, UBR2, ARPC2, DOCK7, BAZ2B, TIA1, SV2A, ARF6, MVK, B3GNT7, LDLR, CLK2, TMEM60, EHD4, API5, UNC119B, PPIP5K2, ZMYM1, DPY19L4, SART3, CASZ1, COMMD2, FAM117A, PELI1, NFXL1, DCAF1, RCBTB1, TOX, IKBKB, KIAA1614, CSNK1G1, CASP8AP2, PKD2, RTN4R, IFNAR2, ANKRD46, FAN1, PALB2, TRH, RFXAP, ANAPC10, PLEKHA5, LRIF1, EPS15, THAP5, AMN1, ACSL3, LUC7L3, NUDT21, MMUT, VGLL4, PRR7, SRGN, ATP5F1E, B4GALT6, REV1, EBP, RNF44, NSMAF, SETDB2, INTS14, GCC2, DEPTOR, CRAT, DMWD, RPL7L1, TRIM27, DHX33, BAG3, ATXN7L3B, IL1RN, ITM2A, NUP35, PCGF5, CCP110, HK3, KLHDC10, PHLDA2, TDG, CMTR2, ZFP30, MAT2A, PNPO, RPAIN, MYRF, ZBED3, CISD3, SPOCK1, SLC25A46, TRAPPC11, LGALS3, CEBPG, PLAGL1, USP3, BCL6, RAB24, RALGAPB, TTC7B, STK38L, ANKRD13C, ADAMTSL2, FLVCR1, ADNP, PTX3, MTF2, SLC25A40, HMG20A, DCP2, ZNF121, ITGA6, ZNF550, HELLS, ZNF43, BIRC6, TUT4, TMEM161B, CPQ, DIP2B, TRIM5, SEC11C, RALBP1, ZFP62, VPS4B, ZBED11, FGF2, TSLIG3B, MRPS31, KDSR, SCO1, CCDC88B, SF3A3, GLMN, GOLGA5, OXR1, CCM2, CADM4, PTGR3, ITGAX, EP400, RAMAC, MRPL46, EXOSC6, ERCC6L2, WDR59, ZNF721, GLOD4, SCML2, HLA-C, NOCT, ITGA4, PTP4A2, TMEM8B, MAU2, RAI1, LTN1, NCOA7, TMEM245, TASOR2, CASP3, SAXO6, MON2, ARHGAP25, PLCXD1, POMP, LAPTM5, CDK8, CPNE8, CEP43, MIB1, CEP20, NARS2, ERCC3, WT1, SLC30A5, CTR9, ABCD3, TSR1, CENPQ, ZBTB41, SYNCRIP, GHITM, CRBN, ARFGEF1, PDXK, DCK, GOPC, SLC30A6, SMIM24, NSL1, CASP6, MAN1A1, SMC3, MAT2B, MYLIP, MYO7A, CDCA7, P2RY8, AK6, DCUN1D1, TRIM24, RAVER2, TRIP11, IREB2, ZNF609, PDIK1L, HCCS, USP10, PHACTR3, CARD16, MED12, LIN9, ZNF138, GEMIN5, ELOB, BASP1, ATP6V0A2, ZFYVE26, CLPB, ZFAND2A, PCGF3, AIF1L, MT1E, FOXP4, MID1, S100PBP, AGPAT5, GRAP, ANKRD36C, ASNSD1, CLIP3, ZNF182, FCER1G, EZH1, FAM216A, C1orf122, MEIG1, ITGAM, JADE2, PNISR, BTG1, CCL5, ZFAND5, FHL3, NCAPD3, GALNS, SP2, NOL8, MTM1, S100A2, FMNL3, CYREN, CCDC88A, RALA, LETMD1, ANP32A, SLC26A2, HTR7, CDC42SE1, PITPNB, ZBTB24, SSMEM1, KLHDC2, PDGFC, NUDCD1, ZNHIT6, KCTD3, LRBA, SYNRG, MRPS27, ZNF765, ZNF567, SLC2A9, LILRB3, EED, STAG2, IFI16, APPL1, SIRT2, BFAR, PHC3, MAP3K13, GGTLC1, KICS2, KMT2D, ARCN1, AOAH, BLZF1, CUL1, GIMAP6, VAPB, TOMM70, S100A6, WDSUB1, TMSB4X, ANXA2R, SLC45A3, POLR1H, RNASEH2C, RBPMS, ZNF506, ZNF143, GALNT7, BAALC, CSNK2A1, TSHZ1, FGFR1OP2, NUMA1, PHF8, CD200, TBL1XR1, CD34, CD63, PI16, GTF3C3, SHPRH, APC, ZNF629, TIGD1, PLAUR, PROSER1, MYO1C, TRMT11, TGIF2, ANGPT1, MYO5C, ZNF503, RSBN1L, AHCYL2, SEL1L, ZNF777, VPS36, PBX2, GNL3, GUF1, ATE1, KIF3B, UTP23, NDUFS6, MIS18A, BUB1B, DNAJC5B, DENND4C, COX7B, CHLSN, SNX7, HNRNPR, PPHLN1, ASH1L, RARS1, DNAJC16, SHANK3, SPRED3, FBXO17, PGBD1, PANK3, ZKSCAN7, THOC2, BTBD6, MYSM1, G3BP1, TLK1, RFX7, ADGRA3, GLS, ATF1, KCNQ1, DCDC2B, LEMD3, SKP2, SCMH1, PHAX, RHEX, PIGL, KIAA0753, ITPK1, ACTR6, ABCA7, UBXN4, CSE1L, DENND6A, MRPL39, XRN1, ZRANB2, CBX5, TMEM168, C2CD2, ABHD10, FAM171A1, EFCAB14, GRAMD1A, HS2ST1, TOGARAM1, ZNF140, ANKRD17, RFC3, PEX3, SCAF4, TMEM203, ERG, SCUBE2, MBTD1, SLC67A1, DDX1, LATS1, UQCC6, SESN3, ACADSB, ATAD1, DPY19L3, ANAPC1, TAF1, SRA1, KLHL12, SUPT16H, PSAP, LONRF1, LAMP5, SMAD4, NCBP2, OAZ1, TCEAL1, PEX11B, UBE4A, ZCCHC24, ZNF146, TGFBRAP1, SOCS4, MANEA, SPA17, ZNF559, GPSM2, TRNT1, ZNF708, PKN2, C2, CETN3, NLK, FYCO1, LRCH3, GPATCH1, ZNF770, PEX1, RBM28, CTNNB1, ZC3H14, ZNF613, PAXIP1, SOX6, CRNKL1, PDHX, ZNF84, ZNF282, DENND11, TENT2, NUP107, METTL16, ZNF200, TMEFF2, CIB1, MPHOSPH10, WNT10B, PRELID1, SPG21, LRP6, STXBP3, JRKL, AP4S1, ANGEL2, BICDL2, RAB7B, SOS2, AGGF1, UQCR11, CDC23, SMAD1, COQ8A, ZDHHC17, CCND2, LARP4, ASF1A, RBAK, ZSCAN30, ELK4, FAM174A, ZC3HAV1L, LRRC58, TIPE1, IER5, KMT2A, MED23, MACIR, ANKRD50, ZNF605, TSEN54, NPR3, NIN, GRIN2C, ARMCX5, CXorf38, KBTBD2, CREB3L2, TMX3, MBLAC2, ZNF22, KIF2A, CXCR5, ZNF33A, CELSR1, ORC2, ZNF420, CNTNAP1, FBXO33, WASHC4, BOD1, TRIM71, SNX9, AKAP11, FAM135A, TGDS, USO1, CNOT4, APPBP2, SMARCAD1, IRF2BP2, ZZZ3, SKP1, NOD2, YTHDC2, SRP54, NR2C2, TMEM87B, UPF2, NUP205

Column: Table_4.XLSX-AML_NTRK1-data_set
Genes (542): ATP10D, ZNF440, TAL1, PRKX, STAT2, MARCKSL1, ATR, RPS6KA1, SAMHD1, PSPC1, IL10RB, SLC36A4, NSL1, PLAAT3, RHOT1, SPINK4, ATF4, DPEP2, ADCYAP1, UAP1, ALCAM, NEK4, SIAH1, SCAMP1, TMED10, CD300A, CMTM4, RBM3, TTC1, ESAM, CPVL, NFAT5, HEXIM2, DPAGT1, HTATIP2, RNPEP, ACP3, LEPROTL1, PPP1R16B, WDR4, AKR7A3, NAIP, LCP1, LRRC8D, POC1A, GALNS, TSLIG1, PIGM, PTAFR, GRN, IRF8, AK2, STAT5A, CDK17, RTL6, RNF103, ECHDC1, CCNT2, CAT, GLRX, DUSP2, EMB, BCAT1, MIF4GD, ZBTB17, FAM20C, CSNK1D, PRR9, PBX4, SPRY1, HOXA3, HERC1, JOSD1, CSF1, CTNNBL1, SPAST, RACGAP1, CCR1, ACTN1, SLC18A2, LRR1, GNAI1, DEXI, P2RX1, ARPP19, EGFL7, SREK1, BCL6B, ILDR2, ZNF274, FAABTP, TPP1, IL6R, IL5RA, TNIK, EDIL3, CTSA, CAPG, C19orf33, USP16, TNFSF13, SLC36A1, NUDT7, MTO1, NSF, GRAMD1A, SVOPL, BAHCC1, BLOC1S1, SIRPA, TMEM170B, TFPI, CPD, RELB, SPINK2, TMT1A, FSCN1, CEP63, FUT7, SYK, NBL1, MEIS2, HOXA7, CLN5, ERLIN2, LSM10, ALDH2, SNX10, C14orf119, CKB, HPGDS, SNX5, ATL3, DIPK1B, CASP1, MS4A6A, DHRS7B, NUDT22, ZNF331, C11orf21, ATG3, RHOU, SERPINB9, MCM8, GATAD2A, CD300LF, GBP4, ENPP3, PIWIL4, MPV17L2, PIGU, DAPP1, PPT1, C1orf162, MANBA, TSPAN3, SELL, DGCR2, BRCC3, ARK2N, CCNY, GRB2, ZBTB5, TMEM205, RBM17, HBS1L, SHQ1, ADARB1, F2R, SLC35A1, MSL1, MPEG1, GAS2L3, NUP54, YJU2, SLITRK4, IDH1, ATP6V0E1, RBM47, KCTD15, ANLN, ZKSCAN8, GYPC, IMPA1, LIF, RRM1, GNS, RASGEF1A, MSRB3, ADRM1, HAS1, COQ2, KDM3A, HSBP1, MMP28, DCTN5, GLT8D1, MTRES1, CSTA, STAM, HEXB, FAM171A1, RAP2B, SLC1A4, PIAS2, MPHOSPH6, BACE2, MICOS10, CSNK1E, SLC22A16, ZXDB, HNRNPK, PNP, GRK5, CD180, POP5, CTSG, PDK1, PKN3, YOD1, WDHD1, ANKMY2, FLT1, AZU1, MSRB1, TSEN2, ARL11, GADD45A, LRP11, MCTP2, ITM2A, TIMP2, FLT3, SMARCD3, IRX1, AOAH, ANAPC13, PARL, CDCA3, ATP6V1D, MPL, MS4A7, LRRC8B, CPT2, B3GALT4, DLST, DIDO1, TAB2, ATPAF1, KLHL7, SELPLG, NUP214, RASSF4, PIGX, ARL5B, PARVG, PBX3, SNTB1, GNG11, QDPR, NCF2, CAV2, NAB2, ALOX5AP, C5orf34, SV2B, RNASE2, IL6ST, PILRA, FAM120A, INTS10, NXT2, PREPL, CENPV, TPSAB1, DCTN6, ALG6, EMD, TIMP3, EAF2, BICD2, PGM1, TBXA2R, MACROD2, EIF1B, TMT1B, PAQR4, RGS14, P2RY8, HSF2, SPATS2L, CCPG1, PPP1R14A, UBXN2B, STAC3, TRADD, DSN1, PDE6D, ITPRID2, FGL2, MAPK1IP1L, HSD17B4, MRPL33, SCO2, PPCS, ZNF496, NAAA, SPNS3, CBR1, ZFP1, PRPF39, ZNF529, HPS5, TFEC, SUMF1, LIPT1, TOP1MT, SLC29A3, PFDN4, RAB2B, UBA6, PIK3AP1, ATP23, ASRGL1, UFM1, MSRB2, MARCHF6, HEATR3, LNPK, JAML, STXBP5, KIAA2013, RPL36, MAFF, ADCY7, ERLIN1, PIM3, MRPL54, TMEM129, MATR3, C5orf15, PREB, HPGD, CD99L2, FAM91A1, FGD5, ARIH2, EIF3D, HDC, MAN2B2, DUS2, SQOR, C1orf54, LAIR1, SHTN1, CYTH3, JUP, TTC7B, HSPG2, DMXL2, CXCL3, NMT2, MVB12B, SKIDA1, RNASE3, SNX20, SMAGP, GAB1, UMAD1, H1-0, CBX1, STK24, TOR3A, RAB27A, TGFB1I1, PRKCD, EFCAB7, CAV1, S1PR1, LY75, PHF19, CNPY3, CNST, RMC1, BAMBI, AGTRAP, SPTBN1, CSRNP1, COA3, SLC44A2, ZNF107, CXXC1, CYBC1, FCN1, MEGF9, NONO, IL17RA, YWHAB, STRN, SMOX, ZNF317, TCN1, GRB10, AFAP1L1, RECK, MTHFD2L, CAND1, PURA, IVD, ZCCHC10, AKR7A2, LRRC8A, ZNF326, GOLGA8N, XIRP1, RAB33A, MRM2, PRKAB1, CAPRIN2, ZNF133, PLXDC2, TFEB, ATG14, RBPMS, PAK1, CTSC, SOCS3, PDRG1, GPT2, RNASE6, DCP1B, KCTD12, SLC43A3, MX2, HCK, PAPOLA, IKZF1, LY86, TPO, SHANK3, GAPT, LAMP2, PNO1, IL33R, GLIPR2, PCMT1, ITGAL, SPOP, USP53, ADRB2, INO80C, RER1, HPS3, ATF6B, ATP2C1, LRP6, NET1, OPN3, TYW2, MFSD1, CCNG1, APAF1, HOXA5, KIAA0930, PTPN22, RFC4, BRI3BP, ADA2, SGPP1, PSRC1, NUCB2, CARD16, LYZ, DNAJA3, MED17, AP1B1, VPS37B, MAF, SLC22A15, TNFSF13B, BRCA1, AGO2, SH2D3C, CREBL2, CLEC12A, MPP7, FRAT1, SEL1L3, SRGN, TCHP, DDA1, PSME4, SH3KBP1, FGD2, GATA2, SH2D2A, SPRING1, AKT3, PIK3CA, RBKS, PLXNC1, TLR4, RBM27, MDH1, LAT2, HOXA10, INPP4A, TMEM187, CDK15, COASY, TRIM41, ZNF106, RHBDD2, TDRD7, PPP1R27, RHOC, P4HTM, GINS1, ZNF451, BCL2L2, SAP30BP, YTHDC1, ITGB2, DBF4, TMEM254, ABR, CNRIP1, VSIR, SIRPB2, SMCO4, CSNK2A2, OLIG1, MBP, RHOB, PEAR1, TMEM50B, PLOD1, PRDM10, SLC2A3, NR4A1, QTGAL, HNMT
